Paper: PMC6070724
Gene lists read by software from the paper's tables and supplementary files (Rummagene). Names were converted to human gene symbols, whatever the organism studied; row order is not kept.

Column: jmir_v20i7e240.nxml--Feature
Caption: on medical dictionaries. Typical text and medical features used in OR-DPE are presented in **Table 2**  F1-F8 represent the customized medical features, while F9 and F10 are the text featuresF1F2F3F4F5F6F7F8F9F10
Genes (8): F10, F7, F8, F9, F3, F2, F5, ATP5PF
